Paper: PMC5845388
Gene lists read by software from the paper's tables and supplementary files (Rummagene). Names were converted to human gene symbols, whatever the organism studied; row order is not kept.

Column: fimmu-09-00427.nxml--Gene
Caption: Table **1**  The role of genes with risk alleles in EF and GC responsesHLA class II genesTNFS4 (OX40L)CD80LYNBLKBANK1PTPN22 (Lyp)TNFAIP3 (A20)TNIP1CSKFCGR2BIRF5STAT4BACH2PRDM1 (Blimp-1)IRF8IKZF3 (Aiolos)ETS1FASLTLR7SLC15A4
Genes (19): FCGR2B, PTPN22, TNFAIP3, CD80, IKZF3, LYN, BACH2, IRF8, TLR7, SLC15A4, FASLG, STAT4, CSK, BANK1, BLK, TNIP1, IRF5, PRDM1, ETS1
